Gene lists read by software from the paper's tables and supplementary files (Rummagene). Names were converted to human gene symbols, whatever the organism studied; row order is not kept.

Genes (911): PAF1, LRPPRC, MDN1, EIF4G1, ZFPM1, RAD51C, PAXIP1, FOXO6, PIAS1, SNRPF, MYT1, UBE2L3, NUP54, NCOA5, DCAF1, INTS3, PRMT1, TCF3, RFC5, TELO2, ZNF423, APEX1, NPLOC4, MPG, ERCC1, INTS5, BRAT1, PFDN4, RBM3, POLDIP3, STAT3, YLPM1, WDR33, PBX1, HMGB2, NUBP2, PPP4C, GATAD2A, WDR43, NOL4, CTBP1, EBF3, SUPT5H, RFC3, TLK1, KDM5B, KDM3B, CPSF3, ZBTB33, NR2F2, GNL3, CLP1, MORC2, DUT, SF3B3, RBL1, PBRM1, PARK7, SFSWAP, POLR2A, RCOR3, CCNA2, SLC4A1AP, NUCKS1, SNRPB2, SMARCA1, PPIH, RBM17, MED6, MED4, MAB21L1, GEMIN4, IRF2BP1, DDX27, POLA2, SMARCE1, CHD1, PHF6, RPA2, RPSA, FABP5, ZNF281, PRC1, PHF8, HLTF, RCOR1, STRAP, MED25, ZBTB39, CHD4, ORC4, DCTN1, CPSF7, SIN3A, MCM6, POLR1E, TRIM11, NOL11, PTMA, DAZAP1, PSIP1, CDK4, RAVER1, POLD2, GTF2B, LUC7L2, WIZ, WDR82, PATZ1, PFDN5, HTATSF1, TSLIG3B, FTO, SRSF2, UBR5, BCAS2, UBE2N, TFCP2, PCYT1A, SRRM1, MBD3, YEATS4, NSD3, RNF20, TOP1, GRB2, NFYC, LRRC59, TFAP4, PSMB5, U2AF1, PRMT5, INTS1, TAF2, NOP58, ANP32A, UTP4, NUP155, NUMA1, MTA2, FKBP4, SSB, PSMB6, RALY, NR2C2, POLE, MDC1, PRPF6, SF3A2, DSCC1, MTA1, TRA2B, ZNF148, CSTF3, HDAC3, SNRNP200, INTS6, RTCB, NIP7, RRN3, SMARCA4, USP10, GTF2E1, TTLL12, RBM8A, USF1, LSM7, ATRX, TBX3, EIF2AK2, XPO7, HDLBP, CDC45, MLF2, SPC25, SMARCC1, ZBTB10, BTF3, SNRPD2, PRPF31, SRSF10, API5, INSM2, RGS3, IRF2BPL, LSM4, PPP1R8, POGK, INTS7, DDX46, SMU1, SNRPC, HDAC1, CTNND1, RECQL, PDS5A, RAD21, CARM1, PRPF19, CDK5RAP3, BTAF1, MCMBP, SAP130, LMNB1, NFIC, SUDS3, H1-10, CBX5, RPRD1B, WDR12, EBF1, EXOSC4, PCBD1, TRIM24, PIN1, ZNF207, TBL3, TSEN34, SAAL1, SATB1, INTS14, UBE2I, MCM2, RAD23B, TONSL, PHOX2A, KPNA1, BYSL, CTR9, BPTF, PCNA, INTS9, ID1, ATF3, CELF1, HMGB1, SRSF7, NASP, KHDRBS1, ZGPAT, PPP1CC, CBX8, NOP2, CBX3, PARP2, TGS1, NCOR1, PSMC4, CSTF2T, ZMYM3, RCOR2, SMC1A, TOPBP1, NCOA2, MED16, WDR36, CALR, JMJD6, PRPF8, CD2BP2, NCOR2, LDB2, DIS3, EEF1D, CRNKL1, DDB1, GPS2, MSL1, TNPO1, PTBP2, ATN1, POLD1, SMC4, SGF29, HMGN2, DCAF7, TBP, MAD1L1, PPP1CA, GTF3C2, LSM8, TADA3, AHCTF1, UHRF2, PRP4K, NME1, PSMD11, WDHD1, FOXK2, PSMC3, SNRPE, MSH2, RCC2, SART3, WDR5, SMARCAD1, SRP54, CHD7, ZNF516, NUP205, NMD3, ADAR, CUX1, IK, BCOR, BACH1, SYNPO2, RBM42, SRSF1, ILF2, VBP1, DAXX, BEND3, SARNP, PSMC6, KCTD15, MTREX, SND1, IPO7, LIG3, DHX8, WDR18, ZEB2, YY1, GTF3C6, SP1, ZNF706, STIP1, DYNLL1, UCHL5, SUMO2, MMS19, GTF3C4, CXXC5, VEZF1, GATAD2B, WDR3, CIRBP, NSD1, HMGB3, PIAS3, USP39, THOC1, HAT1, ZBTB7A, KIF4A, SCAF8, MYEF2, BMS1, ZBTB18, NUDC, XRN2, SMARCB1, GTF2I, STEEP1, DCTPP1, ZNF618, PELO, EWSR1, BRD2, PSMA6, CDK2, SUPT6H, NAB1, SOX11, PRDM10, PSMA2, NRDE2, DNAJC9, ZNF121, DMAP1, STAT5B, WAPL, PSMC5, FAU, MAML1, MSH6, RAD54L2, RBM15, PSMA5, XPO5, ELAVL1, MLH1, LRWD1, GTF2F2, KPNA4, MKI67, NCOA1, SF3A1, BOP1, USP11, TRIP12, PHF5A, SKI, EIF5A, POLA1, DDX18, RNGTT, BRF1, KMT2C, BANF1, CHFR, JMJD1C, TFPT, SS18, RLF, SENP3, RAI1, PBX2, NOSIP, CCDC86, SF3B4, FKBP5, BUD31, DNMT1, SIRT1, PRR12, AK6, G3BP1, NCAPG2, LUC7L3, BAG6, KDM2B, NELFE, DHX16, ZMYND8, RB1, ZHX1, HINT1, PLK1, SRSF6, RBM22, CACYBP, H1-5, MAPK14, PSMA3, MED17, BAZ1A, PROX1, MACROH2A1, LMNB2, CMAS, UFD1, FAM50A, ZC3H18, CUL2, TLE3, PSMB7, HEXIM1, PAPOLA, PQBP1, GSTP1, SRSF9, QRICH1, UBE2T, SMARCAL1, RMI1, CWC15, MORC3, TP73, SKP2, USF2, CDC27, XPO1, RTF1, RNF40, DNAJB1, KMT2D, MICAL3, RYBP, CENPF, CDC5L, RFC2, MED27, BBX, ASH2L, KIF23, PSMA7, FUBP1, DNAJC7, HMGN4, TBX2, TPX2, CPNE1, HDGF, RPP25, KDM4B, HMG20A, EP300, RBM4, DDX50, SMARCC2, DDX1, TWIST1, USP7, E2F1, SPIN1, LSM5, ING1, VCP, HNRNPH3, VIRMA, EYA3, CDK6, CTNNBL1, EYA1, UBA1, EMG1, FBLL1, HP1BP3, TNPO2, ADNP, CSNK2A2, CSNK1A1, MEIS1, ARID1A, COPS2, MASTL, CCNF, ARL3, SIN3B, RIF1, GTF2F1, PSMA4, PPID, SMC2, PHF14, TOP2B, PPWD1, KIFC1, NEK7, EXOSC6, SPDL1, FANCI, SDAD1, THAP11, CENPV, DRG1, USP48, MCM4, RNF2, GATA4, EHMT2, TRIM33, AQR, NOP56, SAP18, HELLS, TLK2, SUPT16H, SUB1, ORC5, DIMT1, RBM25, ARID1B, NSUN2, SAFB, FTSJ3, GNL2, LSM6, RRP1B, GRWD1, PPP2R1A, PAX5, SAE1, MED11, INTS13, BACC1, ARHGAP11A, ACTL6B, SYMPK, KAT8, FEN1, IRF2BP2, RANBP3, RPS19, EXOSC5, PTPA, NXF1, NUP37, TAF5L, SSBP3, RBM28, SMARCA5, EXOSC9, RSF1, RUVBL2, NCBP1, RRP9, SNW1, JUND, SRRM2, ZBTB5, DNAJB6, ELOB, RUNX1T1, GLYR1, OFD1, SMC1B, PSMB3, DDX47, BCCIP, SRRT, CSE1L, ADRM1, DNAJA1, GTF3C1, MNAT1, NUP50, MYCN, TESC, CFAP20, HMX1, SMAD4, DPY30, PSMA1, TH, HMBOX1, UBE2E1, SON, DDX6, RBM10, SF3A3, LIN9, ATAD2, MAGI3, UBA2, NCAPD3, TCERG1, RAD50, MTPN, ZMIZ1, HNRNPUL1, DNAJC8, MAP2K7, NOC2L, ESRRG, NACC1, UBXN7, BRD7, CDCA2, RNASEH2B, ZNF572, RTCA, MCM7, CDC73, PCNP, GTF3C5, COPS7B, TCF4, ZNF292, ORC3, ARID2, OGFOD1, SMARCD2, NAF1, ERCC2, KDM1A, FEV, MCM3, CDK7, HUWE1, PLRG1, IGF2BP3, IPO8, KAT7, KDM6A, SEPHS1, ERCC4, ZNF711, ELOA, ASCL1, IGF2BP1, XPOT, EDF1, PWP2, DBR1, NSD2, MRE11, CCNK, SNRPA, DDX42, TDG, SCAI, TPR, H1-0, PA2G4, PSMB4, CBFA2T2, SAP30BP, SUMO1, GINS3, PHIP, KNL1, KDM1B, ZFHX4, BCL11B, TRIM27, UBTF, ACTN4, MGA, RPP30, ANP32E, TOP2A, SF3B5, MED28, THOC2, FSBP, PRPF4, ZC3H14, MND1, HIC2, ORC2, CDK1, TRRAP, RFC1, CHAF1B, GTF3C3, CBX1, MCM5, SRSF5, DEK, WRNIP1, LARP7, CTBP2, SS18L1, SMC3, SF1, OGT, HDAC2, PPAN, SMC5, PSME3, AHDC1, NAP1L4, CLIC1, RPA1, FOXK1, PPP4R3A, U2AF2, EHMT1, ZPR1, POGZ, MAU2, PIR, SUGP2, XAB2, HCFC1, CDC40, POP1, SPC24, INCENP, HSPB1, AKAP8L, PRPF38A, SENP1, MED12, SF3B6, ELOC, HDGFL2, NCAPG, TXNL1, ZNF687, NFATC2IP, TDP2, FUBP3, POLR2B, TCF20, SNRPD1, NUDT21, TCEA1, SAMD1, CCAR2, LDB1, DPF3, CHD8, SSRP1, ZNF609, SUMO3, CWC27, PUF60, NELFB, DNMT3A, ECPAS, POLR2G, CREBBP, MRTO4, ANP32B, BUB3, TNPO3, BRD4, ARID3B, ZNF629, PRCC, TBL1XR1, CPNE3, SART1, BRD3, CPSF6, HMGN1, FOXC1, ACTL6A, RPRD1A, MAFG, CTCF, RBM14, CUL3, PPIL1, EXOSC10, POLR1C, PIAS4, NCOA6, GTPBP4, MED23, CMTR1, MED14, GABPA, CBFA2T3, PUS7, CHAMP1, BAZ2A, SNRPA1, FHL1, POLR2I, HAND1, DPF2, NCAPH2, KIF22, SMC6, NUP93, PDS5B, PTOV1, WBP11, TARDBP, TEX10, PSMC1, RNPS1, TRMT112, EPC1, RTRAF, KAT5, MAX, NELFA, RXRB, CHD3, ISL1, TAF6L, SMARCD1, ANAPC7, BAZ1B, ACIN1, HMGA1, SNRNP70, TALDO1, AIMP1, MYBL2, PRPF3, PNN, PPIE, PSPC1, PCIF1, GTF2H1, RBM12, MACROH2A2, TCF12, EIF3E, DHX38, IPO5, COPS4, HMG20B, RACK1, PNKP, ARGLU1, HDAC4, ZMAT4, PBX3, CAND1, STAG2, CDK9, NUP85, NOC3L, UHRF1, CPSF1, YJU2, NR2F6, TP53BP1, ZNF592, CBFB, BCL11A, POLR2C, CREB1, MED8, PFDN2, NIPBL, ZNF410, TEAD1, ZNF462, ZNF318, HAND2, RERE, PES1, U2SURP, KDM3A, ETV6, PDCD6, ZMYM2, RPA3, PHOX2B, PPIL2, SF3B2, SETMAR
Column: EMS216209-supplement-Table_S3.xlsx-BEvsIMR_filtered-GeneSymbol

Paper: PMC7619497
